Paper: PMC10618106
Source: Rummagene, which extracts columns of genes from supplementary tables. Genes are given as human symbols even where the study used another organism, and not in the table's order.

Column: LSA-2023-02077_TableS5.xlsx-Table_EV5-Table_S5_Enrichment_of_CK2a_on_gene_loci_of_histone_gene_regulators
Genes (28): BTAF1, CNOT4, CNOT6L, CNOT8, E2F3, E2F5, E2F7, MED1, MED21, MED22, MED26, MED28, MED4, NIPBL, NSMCE4A, SMAD3, SMAD4, SMAD6, SMAD7, SMC4, SMC6, TAF12, TAF1D, TAF4, TAF7, ZFP1, ZFP36, ZFP91

Column: LSA-2023-02077_SdataF5.xlsx-Figure_5D_upper-Unnamed_2; LSA-2023-02077_SdataF5.xlsx-Figure_5D_upper-Unnamed_10
Genes (7): CDCA8, CDKN3, EIF2B4, HELLS, HMGB2, PRR11, TOP2A

Column: LSA-2023-02077_TableS4.xlsx-Table_EV4-Table_S4_Subset_of_gene_loci_commonly_enriched_in_CK2-ChIP-seq_and_in_gene_expression_analysis_between_wt_and_CK2-ko_RPE_cells
Genes (103): ABCA1, ANLN, APBB1IP, ARHGAP22, ARL4C, ARL6IP1, BDNF, C18orf54, CACNA2D1, CALHM2, CAMK2D, CCN2, CDCA3, CDCA7L, CDCA8, CDCP1, CDH13, CDK17, CDKN1A, CDKN3, CENPU, CEP55, CHST15, CKAP2, CKAP2L, CMKLR1, COL12A1, COL1A1, COL4A1, CREB5, CSNK2A1, CTSH, DLGAP5, DSEL, EFNA1, EGR1, EIF2B4, FLOT1, HBEGF, HELLS, HES1, HMGB2, HMMR, HTR1D, IER3, IGFBP1, IL11, IL1B, IL6, ITGA2, KCNK2, KIF11, KIF20A, KLHL24, LIF, LUM, LXN, MELK, MLLT11, MME, MT1E, MYPN, NCOA7, NDRG4, NEK6, NNMT, NR4A2, NTN4, P3H2, PAPPA, PDLIM5, PIK3IP1, PITPNM3, PLPP3, PMEPA1, PODXL, PRC1, PRR11, PTGS2, PTHLH, PTTG1, RACGAP1, RBP1, RNF44, RPS6KA2, RRAD, RSPO3, SASS6, SEMA7A, SLC16A6, STMN1, TGFB2, TGM2, TM7SF2, TMEM45B, TOP2A, TP53INP1, TYMS, UBE2C, XRCC3, YPEL3, ZNF185, ZNF576
